Source: Rummagene, which extracts columns of genes from supplementary tables. Genes are given as human symbols even where the study used another organism, and not in the table's order.

Genes (5): THY1 FSHR CDH1 AMH INSL3
Column: animals-12-00271.nxml--Protein
Caption: concentrations (arbitrary units) were greater in the immature testis compared with the mature testis (**Table 3**)  Mean (± SEM) protein expression (optical density, arbitrary units) * in immature and mature canine testesFSHRAMHLHRINSL3THY1CDH1

Paper: PMC8833615
